Paper: PMC6230289
Gene lists read by software from the paper's tables and supplementary files (Rummagene). Names were converted to human gene symbols, whatever the organism studied; row order is not kept.

Column: 40659_2018_Article_188.nxml--Gene
Caption: The PPI network included **3**  Topological property scores for nodes in the protein–protein interaction network (top 10)ITGA2NOS1ICAM1NCAM1KITTIMP1APOA1FN1METPDE5A
Genes (10): NOS1 DLG2 ICAM1 NCAM1 ACAN PDE5A CDH2 FN1 ITGA2 TIMP1

Column: 40659_2018_Article_188.nxml--Gene_1
Caption: The PPI network included **3**  Topological property scores for nodes in the protein–protein interaction network (top 10)ITGA2NOS1ICAM1NCAM1KITTIMP1APOA1FN1METPDE5A
Genes (10): CDH2 ICAM1 DLG2 NOS1 APOA1 NCAM1 ITGA2 PDE5A TIMP1 ACAN

Column: 40659_2018_Article_188.nxml--Gene_2
Caption: The PPI network included **3**  Topological property scores for nodes in the protein–protein interaction network (top 10)ITGA2NOS1ICAM1NCAM1KITTIMP1APOA1FN1METPDE5A
Genes (10): ITGA2 MET TIMP1 PDE5A ICAM1 FN1 NCAM1 NOS1 APOA1 KIT
